Paper: PMC10416318
Gene lists read by software from the paper's tables and supplementary files (Rummagene). Names were converted to human gene symbols, whatever the organism studied; row order is not kept.

Column: v1.xml-Table_1-Gene
Genes (72): GIPC3, TBC1D24, EPS8, PCDH15, MSRB3, MPZL2, SPNS2, LRTOMT, BDP1, TMC1, HGF, DCDC2, ILDR1, BSND, OTOA, USH1C, TMEM132E, ROR1, MYO3A, COCH, ESRP1, RIPOR2, CLIC5, TRIOBP, GJB2, GRAP, SYNE4, RDX, TMPRSS3, PJVK, OTOG, ADCY1, MET, CABP2, WBP2, TSPEAR, SLC26A5, PTPRQ, TECTA, CDH23, CLDN14, GAB1, ESPN, GRXCR1, CLDN9, LOXHD1, WHRN, SERPINB6, CIB2, MYO7A, STRC, PPIP5K2, MYO6, OTOGL, GRXCR2, S1PR2, MYO15A, KARS1, MARVELD2, TMIE, ESRRB, CLRN2, COL11A2, ELMOD3, EPS8L2, LHFPL5, SLC26A4, CDC14A, NARS2, OTOF, TPRN, CEACAM16

Column: v1.xml-Table_1-Locus
Genes (59): SYNE4, S1PR2, EPS8L2, CLDN14, MYO6, SLC26A4, TPRN, WBP2, RIPOR2, HGF, NARS2, TSPEAR, DCDC2, PPIP5K2, LOXHD1, CABP2, ILDR1, GRXCR2, PCDH15, BSND, ELMOD3, WHRN, TMPRSS3, ESPN, CEACAM16, MYO15A, CDC14A, TECTA, SERPINB6, OTOF, PTPRQ, LRTOMT, MYO3A, STRC, MSRB3, OTOGL, CLIC5, GJB2, COL11A2, GIPC3, GJB6, GRAP, OTOG, OTOA, GRXCR1, MET, RDX, MARVELD2, ADCY1, TBC1D24, TMC1, CIB2, USH1C, TRIOBP, PJVK, MYO7A, LHFPL5, KARS1, TMEM132E
